Gene lists read by software from the paper's tables and supplementary files (Rummagene). Names were converted to human gene symbols, whatever the organism studied; row order is not kept.

Genes (15): MMP10 MMP12 MMP13 MMP14 MMP15 MMP16 MMP17 MMP2 MMP20 MMP23B MMP24 MMP3 MMP7 MMP8 MMP9
Column: NRR-18-1925.nxml--MMP
Caption: **Table 2**  Summary of MMPs in experimental spinal cord injury modelsMMP-1MMP-2MMP-9MMP-12MMP-3MMP-7MMP-10MMP-11MMP-13MMP-14MMP-16MMP-17MMP-19MMP-20MMP-21MMP-23MMP-24MMP-15MMP-8MMP-25

Paper: PMC10233756
